Paper: PMC5688663 (part 7 of 8)
Source: Rummagene, which extracts columns of genes from supplementary tables. Genes are given as human symbols even where the study used another organism, and not in the table's order.

Column: 13059_2017_1349_MOESM3_ESM.xlsx-xCell_signatures_txt-Unnamed_127
Caption: and innate immunity cells, hematopoietic progenitors, epithelial cells, and extracellular matrix cells (Additional file **3**)  The 489 cell type gene signatures. (XLSX 417 kb)
Genes (45): ABCA6, ACAP2, ACOX2, ALKBH4, CACNG3, CCDC69, CEND1, CISD1, COMMD9, COQ3, DBF4, DPY19L4, EDA2R, EDC3, ELMO1, FILIP1L, GADD45G, GORASP2, GPR171, IFI44, IFT25, LEF1, MRPS22, NDOR1, NDUFAF4, NOP10, NSD1, PANK4, PCID2, PHLDB1, PIAS4, PLA2G4C, SIX2, SNX5, SUB1, SULT2A1, SYNPO2L, TM2D1, TRABD, UBIAD1, UGT2B4, UTP20, VN1R1, ZNF668, ZNF821

Column: 13059_2017_1349_MOESM3_ESM.xlsx-xCell_signatures_txt-Unnamed_128
Caption: and innate immunity cells, hematopoietic progenitors, epithelial cells, and extracellular matrix cells (Additional file **3**)  The 489 cell type gene signatures. (XLSX 417 kb)
Genes (44): ANGPTL3, ANKRD10, ANKRD40, CCDC90B, CIAO2B, CISD1, CNGB3, CNNM2, DBF4, DDO, DNPEP, F11R, GANAB, GIMAP4, GRPEL1, HERC5, HRH4, HSD17B6, IQGAP2, KLHL9, MCTS1, MYCT1, MYOF, NDOR1, NOL6, PADI4, PANK2, PLA2G4C, PLK2, RIC8A, SCG3, SERP1, SLC38A3, SNAP91, STIP1, STRN4, SYNPO, TACC3, TAOK3, TAT, TBX21, UNC45A, WBP11, ZBP1

Column: 13059_2017_1349_MOESM3_ESM.xlsx-xCell_signatures_txt-Unnamed_129
Caption: and innate immunity cells, hematopoietic progenitors, epithelial cells, and extracellular matrix cells (Additional file **3**)  The 489 cell type gene signatures. (XLSX 417 kb)
Genes (44): ACOT9, ANO2, APOL1, ARHGEF16, ASCC1, BIN2, C11orf58, CD244, CDKN2AIP, DDX25, DPP8, GFOD2, GNMT, HSD17B6, IFI44L, IFT25, KIF2C, MMP24, MRPS16, MYL11, MYL12B, NID2, NKRF, NOL6, PCDHGB5, PILRA, PLA1A, PVRIG, REEP4, RIC8A, RPP38, RUFY1, SAP18, SCFD1, SDS, SERPINA7, SKAP1, SLC5A7, SLCO1B3, STMN4, STX12, TBL2, ZNF407, ZNF415

Column: 13059_2017_1349_MOESM3_ESM.xlsx-xCell_signatures_txt-Unnamed_130
Caption: and innate immunity cells, hematopoietic progenitors, epithelial cells, and extracellular matrix cells (Additional file **3**)  The 489 cell type gene signatures. (XLSX 417 kb)
Genes (44): AHNAK, ARMC1, BEX1, C2orf42, CHP2, CLEC4A, CNTN6, CORO2B, DBR1, EMCN, EPN1, FCN3, GLMN, HNRNPA0, IL17RA, IQCC, LRRC42, MLH3, MRPL17, NCKIPSD, NFASC, NPC1L1, NUP62, PCNP, POFUT2, RBPMS, RNF126, RNF25, SKAP1, SLC27A3, SLC27A5, SLCO5A1, SNX10, SPCS1, SRPRB, TDO2, TNIP2, TRPV2, TSBP1, UBXN1, ULBP1, URM1, VNN1, ZNF787

Column: 13059_2017_1349_MOESM3_ESM.xlsx-xCell_signatures_txt-Unnamed_131
Caption: and innate immunity cells, hematopoietic progenitors, epithelial cells, and extracellular matrix cells (Additional file **3**)  The 489 cell type gene signatures. (XLSX 417 kb)
Genes (43): BCL2L13, BTBD7, C21orf91, CD300A, CEP55, CIT, COPS5, DKKL1, EBF2, ECPAS, FRMD8, FRS3, GMIP, GRWD1, HAUS3, HPGDS, HSD17B6, HSPB6, METTL9, MS4A5, MYG1, NAT8, NME7, OSGIN1, PCDHB11, PGLS, PLAAT3, PVRIG, SAP30BP, SEC61A1, SLC27A2, SOX18, SPATS2, SULF1, TFPI, THAP11, THAP4, TRMU, TUBB1, UIMC1, USP47, VNN1, ZFC3H1

Column: 13059_2017_1349_MOESM3_ESM.xlsx-xCell_signatures_txt-Unnamed_132
Caption: and innate immunity cells, hematopoietic progenitors, epithelial cells, and extracellular matrix cells (Additional file **3**)  The 489 cell type gene signatures. (XLSX 417 kb)
Genes (43): A1CF, ACBD3, ASB8, ASXL2, ATP5MG, CMPK1, CPSF6, DIPK2B, EDA2R, ELP3, EXOC2, FAM32A, FBXL4, FYCO1, HSPB7, KCNK5, LZTS1, MKRN2, MRPS16, MTG1, MXRA5, MYL11, NAT8, NID2, PAPSS2, PLEKHA5, QPRT, ROBO4, SMR3B, SPATA7, SPOCK3, TACO1, TFR2, TLR7, TNIP2, TPX2, UCHL5, USP48, VPREB3, YTHDF3, ZDHHC6, ZNF253, ZNF747

Column: 13059_2017_1349_MOESM3_ESM.xlsx-xCell_signatures_txt-Unnamed_133
Caption: and innate immunity cells, hematopoietic progenitors, epithelial cells, and extracellular matrix cells (Additional file **3**)  The 489 cell type gene signatures. (XLSX 417 kb)
Genes (44): ABCB11, ALG5, C7orf25, CDC73, CLEC1A, DENND3, EID1, EPCIP, FBXL5, FCRL2, FHIP2B, FTSJ3, HAAO, HAUS3, IFT52, INVS, IRAK3, KLHL11, LILRA5, LTB4R2, MLXIPL, MMRN2, MOXD1, MRPL11, MTDH, NDUFB11, NR1I3, NUP42, NXF3, PAPSS2, PIAS4, PTCRA, SIGLEC7, SMARCAL1, ST8SIA3, STMN2, TAB2, TLR8, TM4SF4, TOR1AIP2, TUBA8, UEVLD, XAF1, ZPBP

Column: 13059_2017_1349_MOESM3_ESM.xlsx-xCell_signatures_txt-Unnamed_134
Caption: and innate immunity cells, hematopoietic progenitors, epithelial cells, and extracellular matrix cells (Additional file **3**)  The 489 cell type gene signatures. (XLSX 417 kb)
Genes (43): BCL2L13, BFAR, BNC2, CIAO2B, CLEC4E, CREG1, CYTH4, DEF8, FAM124B, FBXO31, FYCO1, GMPPA, HJURP, IMP3, IMP4, INTS15, KCNK12, KERA, KIF3A, METTL9, MRPS11, MRPS34, NCDN, NLGN1, NR1H4, NR1I3, OTUD7B, P2RY13, PAPOLB, PCOLCE2, PDCD10, PIGP, PLXND1, RIC3, RNF186, SAMD14, SERPINA10, SHC2, TTR, TUBG2, TXLNA, UBQLN3, ZNF710

Column: 13059_2017_1349_MOESM3_ESM.xlsx-xCell_signatures_txt-Unnamed_135
Caption: and innate immunity cells, hematopoietic progenitors, epithelial cells, and extracellular matrix cells (Additional file **3**)  The 489 cell type gene signatures. (XLSX 417 kb)
Genes (42): ABCA8, ALG8, CBX3, CCDC69, CHST12, DDX50, EDC3, FAM120A, GIMAP4, GMPR2, GPRC5B, GREM1, IFT25, INSL6, INTS11, KANK3, L1TD1, MBTPS2, METTL5, MUS81, NR1H4, PDZRN3, PRDM8, PROZ, PTPN18, RASL12, RIOX1, RNASEH1, RPGRIP1, SAMD9, SEC61A1, SIGLEC9, SIX5, SPATS2, STIMATE, SULF1, TCTN2, TMEM59L, TREM1, UGT2B4, UPB1, ZNF529

Column: 13059_2017_1349_MOESM3_ESM.xlsx-xCell_signatures_txt-Unnamed_136
Caption: and innate immunity cells, hematopoietic progenitors, epithelial cells, and extracellular matrix cells (Additional file **3**)  The 489 cell type gene signatures. (XLSX 417 kb)
Genes (40): ABCA8, ANGPTL3, ANKRD1, ATP10B, BEST2, CBLL1, CDKN2AIP, CUEDC2, CYP4F8, DPY19L4, EXD2, GNG13, HAO1, HERC6, IL26, MGAT4A, MYCT1, NUP210, PCDH12, PTBP2, RAX, RIN2, RNF167, SIGLEC9, SLCO1B1, SLURP1, SNED1, TBC1D17, TM4SF5, TNPO2, TOLLIP, TOR1B, TRPM3, TULP4, U2AF2, UCHL5, UGT2B15, WBP11, ZMYM1, ZNF394

Column: 13059_2017_1349_MOESM3_ESM.xlsx-xCell_signatures_txt-Unnamed_137
Caption: and innate immunity cells, hematopoietic progenitors, epithelial cells, and extracellular matrix cells (Additional file **3**)  The 489 cell type gene signatures. (XLSX 417 kb)
Genes (40): ACSM5, ANKRD28, BCL11A, CHST12, COPS7A, COQ2, CPAP, GABARAPL2, GORASP2, GPR132, LPIN2, MED18, METTL8, MOCOS, MOGAT2, MUS81, NETO2, PIAS4, PLXDC1, QPRT, RBM41, RBPJL, RPF1, RRP1B, RWDD1, SASH3, SLC17A3, SLCO1B3, SNX19, SPC25, SPSB3, SRPX2, TBC1D17, TOR1AIP1, TXNL4B, UBD, URGCP, VIL1, VSX1, ZBED5

Column: 13059_2017_1349_MOESM3_ESM.xlsx-xCell_signatures_txt-Unnamed_138
Caption: and innate immunity cells, hematopoietic progenitors, epithelial cells, and extracellular matrix cells (Additional file **3**)  The 489 cell type gene signatures. (XLSX 417 kb)
Genes (39): ADAMTS12, AMOTL2, CCDC40, CENPN, CIAO2B, CLCA4, CNKSR2, COMMD4, COMMD8, CREBZF, DEFB126, EFEMP2, HAMP, IL19, IQGAP2, LMBR1L, LTB4R2, MCF2L, MRPS27, MYCT1, NEUROG2, NPC1L1, NR1I3, OLFML2B, PLVAP, PODNL1, RHOT1, SLC13A4, SLC35H1, SLC38A10, SLC38A4, SLCO1B1, THOC7, TM6SF1, VENTX, VTN, WASHC3, WIPI1, ZBTB32

Column: 13059_2017_1349_MOESM3_ESM.xlsx-xCell_signatures_txt-Unnamed_139
Caption: and innate immunity cells, hematopoietic progenitors, epithelial cells, and extracellular matrix cells (Additional file **3**)  The 489 cell type gene signatures. (XLSX 417 kb)
Genes (39): ACOX2, ADAMTS12, ADI1, ADM2, ANXA10, ARMC1, ARPC5L, ASB6, CCDC198, CD209, CPA4, CRTAC1, DCTN4, DCTN5, ERGIC3, FSTL4, FXYD7, GPKOW, GREM1, HDHD5, HIVEP3, IFT25, INPP5E, ISCA1, KIFAP3, MYL7, NEDD4L, NEUROD6, NPLOC4, NR1H4, OBSCN, OSGIN1, RNF11, SLC17A3, SMC5, THAP4, TMEM140, UBAP2, ZMAT5

Column: 13059_2017_1349_MOESM3_ESM.xlsx-xCell_signatures_txt-Unnamed_140
Caption: and innate immunity cells, hematopoietic progenitors, epithelial cells, and extracellular matrix cells (Additional file **3**)  The 489 cell type gene signatures. (XLSX 417 kb)
Genes (38): A1CF, AMZ2, ANKFY1, BHMT2, CEP55, CISD1, COPZ2, CPNE7, CRB1, DYNLRB1, EMCN, G6PC3, HSPB7, IFT52, IL20RA, IQGAP2, KLHL11, KLHL12, KLHL7, KMO, MCOLN3, METAP1, MYOZ3, NKIRAS2, PRDM8, REEP1, RLIG1, SLC17A4, SLC25A32, SLC47A1, SV2C, TDRD7, TRAPPC14, UBE2D4, WDR11, ZCCHC4, ZNF335, ZNF394

Column: 13059_2017_1349_MOESM3_ESM.xlsx-xCell_signatures_txt-Unnamed_141
Caption: and innate immunity cells, hematopoietic progenitors, epithelial cells, and extracellular matrix cells (Additional file **3**)  The 489 cell type gene signatures. (XLSX 417 kb)
Genes (37): ADAMTS12, ANXA10, ASXL2, AZIN1, CHMP4A, CMPK1, COMMD9, DAAM2, DDX60, DHX32, ERGIC3, FAIM2, FBRS, HIPK2, INPP5K, KRI1, METTL3, MLXIPL, MYL12B, MYRIP, NGRN, NSFL1C, PGCKA1, PLA2G4C, RASL11B, RETREG1, RHOT2, RPL13A, SLC22A17, SLC25A13, SPC25, SPO11, TM2D1, TUBG2, TULP4, WDR11, ZNF548

Column: 13059_2017_1349_MOESM3_ESM.xlsx-xCell_signatures_txt-Unnamed_142
Caption: and innate immunity cells, hematopoietic progenitors, epithelial cells, and extracellular matrix cells (Additional file **3**)  The 489 cell type gene signatures. (XLSX 417 kb)
Genes (37): ACTR10, AIPL1, CD2AP, DACT1, DOCK10, GDAP1L1, GPR171, HSD17B6, IKZF4, IL17B, INPP5E, KANK3, KHDRBS2, LRRC15, LRRN3, MAGT1, MBTPS2, MYT1L, NUDT9, PCOLCE2, PLXDC1, PVRIG, QPRT, RETN, RIN2, RNF25, SEC23A, SERPINA10, SLC30A10, SOX18, SPATA7, SPSB3, STRN4, TRHDE, UEVLD, YIPF1, ZFYVE26

Column: 13059_2017_1349_MOESM3_ESM.xlsx-xCell_signatures_txt-Unnamed_143
Caption: and innate immunity cells, hematopoietic progenitors, epithelial cells, and extracellular matrix cells (Additional file **3**)  The 489 cell type gene signatures. (XLSX 417 kb)
Genes (36): ADO, ANKFY1, ARHGAP26, BHMT2, BIN3, CAMKV, CENPN, CHD8, CIAPIN1, DENND1A, EFEMP2, EID1, FYCO1, GNMT, HJURP, IL17RB, KLF15, LRRC49, MMP25, NUP54, NXF3, PILRA, PRRC1, PYHIN1, RIGI, ROBO4, SHISA6, SKAP1, SLC24A2, TBC1D13, TBX21, TMED9, TRPV2, TUT1, UBD, UPB1

Column: 13059_2017_1349_MOESM3_ESM.xlsx-xCell_signatures_txt-Unnamed_144
Caption: and innate immunity cells, hematopoietic progenitors, epithelial cells, and extracellular matrix cells (Additional file **3**)  The 489 cell type gene signatures. (XLSX 417 kb)
Genes (35): ACD, AHCTF1, ANGPTL3, ASCC1, ATXN10, CA14, CLEC4A, CNIH4, CREBZF, CYSLTR2, DEF8, ERGIC3, FN3K, FSTL4, GCC1, GPN2, GPR173, HAO1, MRPS15, MYRIP, NCR3, NDUFB11, NKAIN1, OGDHL, PCDHGB5, PCTP, SCARA3, SENP5, SLC38A10, SLCO1B1, SUSD4, TDP1, VNN1, ZMAT5, ZNF580

Column: 13059_2017_1349_MOESM3_ESM.xlsx-xCell_signatures_txt-Unnamed_145
Caption: and innate immunity cells, hematopoietic progenitors, epithelial cells, and extracellular matrix cells (Additional file **3**)  The 489 cell type gene signatures. (XLSX 417 kb)
Genes (36): ACSM5, ANKRD34C, BEX1, BTBD8, CCDC85C, CLEC4E, CORO7, CPA4, CYP4F12, DBR1, DPEP2, EPCIP, GMPPA, GPN2, GTF2H5, IL26, KRI1, LRRC15, METTL9, MMS19, MXRA8, MYOZ2, NAT8, OBI1, ODR4, PCDHGA1, PCOLCE2, PVRIG, RASIP1, RC3H2, RPL36, SEMA6A, SLC26A1, SLC7A11, TMEM176B, ZNF335

Column: 13059_2017_1349_MOESM3_ESM.xlsx-xCell_signatures_txt-Unnamed_146
Caption: and innate immunity cells, hematopoietic progenitors, epithelial cells, and extracellular matrix cells (Additional file **3**)  The 489 cell type gene signatures. (XLSX 417 kb)
Genes (32): A1CF, ACSL6, AGMAT, AHCTF1, ARL8B, AVPI1, CABP5, CENPN, CHCHD3, CYSLTR2, DEF8, DHX29, FBXO22, FBXO31, GMIP, GNMT, MS4A6A, NOL12, PID1, PRKD3, PRMT8, PRRC1, RNF25, SEC61A1, SHC3, SLC22A7, SYTL2, TLR7, TM4SF5, ZDHHC4, ZMAT4, ZNF668

Column: 13059_2017_1349_MOESM3_ESM.xlsx-xCell_signatures_txt-Unnamed_147
Caption: and innate immunity cells, hematopoietic progenitors, epithelial cells, and extracellular matrix cells (Additional file **3**)  The 489 cell type gene signatures. (XLSX 417 kb)
Genes (33): AMZ2, ANGPTL3, ATP8B4, C19orf73, DIPK2B, DNAJC12, FAM120C, FXYD6, GSDMD, IFIT5, INTS11, INVS, KCMF1, KLHL7, MIA2, MTMR14, PAPOLG, PAPSS2, PNMA8A, POMT2, RTP4, SENP5, SERPINA10, SEZ6L, SLC27A5, SLC38A4, TMED9, VASH2, VN1R1, WDR13, ZDHHC3, ZNF654, ZZZ3

Column: 13059_2017_1349_MOESM3_ESM.xlsx-xCell_signatures_txt-Unnamed_148
Caption: and innate immunity cells, hematopoietic progenitors, epithelial cells, and extracellular matrix cells (Additional file **3**)  The 489 cell type gene signatures. (XLSX 417 kb)
Genes (32): ANKS1B, ANO2, ASPN, ATG3, CCDC198, FAM174C, FZR1, HAO2, IFIH1, KRI1, KRTAP1-3, NRBF2, PPA2, QPCT, RBMXL2, RGN, RHOF, SEC14L4, SLC27A2, SLC4A5, SLCO1B3, SMPX, SPC25, TBC1D22B, TIPRL, TLR8, TUT1, UFSP2, VANGL1, ZDHHC4, ZNF669, ZNF696

Column: 13059_2017_1349_MOESM3_ESM.xlsx-xCell_signatures_txt-Unnamed_149
Caption: and innate immunity cells, hematopoietic progenitors, epithelial cells, and extracellular matrix cells (Additional file **3**)  The 489 cell type gene signatures. (XLSX 417 kb)
Genes (31): ADAMDEC1, AHNAK, ARPC5L, CADM3, COL5A3, FBXL12, GPRC5D, GTF2H5, HCFC1R1, IKZF4, LRTM1, MFN1, MRPL9, MUS81, NR1I3, OLFML3, PCDH11Y, PGAP1, PIPOX, PLXDC1, RAB17, SERP1, SHQ1, SLC24A2, SLC39A6, SLC47A1, SLC7A9, TMBIM4, TMEM176B, UCHL5, ZWILCH

Column: 13059_2017_1349_MOESM3_ESM.xlsx-xCell_signatures_txt-Unnamed_150
Caption: and innate immunity cells, hematopoietic progenitors, epithelial cells, and extracellular matrix cells (Additional file **3**)  The 489 cell type gene signatures. (XLSX 417 kb)
Genes (31): BMP10, CCDC198, CIAO2B, DALRD3, GNPTAB, HAO1, IMP4, INTS15, MMADHC, MMP25, MTDH, NGLY1, NR1H4, P2RY13, PGCKA1, PRODH2, PRX, RCN3, SAMHD1, SCYL2, SEPHS2, SLC12A5, SLC38A7, SNX10, SPATS2, SULT4A1, TMED7, TMEM39B, TSEN34, WDR82, ZNF606

Column: 13059_2017_1349_MOESM3_ESM.xlsx-xCell_signatures_txt-Unnamed_151
Caption: and innate immunity cells, hematopoietic progenitors, epithelial cells, and extracellular matrix cells (Additional file **3**)  The 489 cell type gene signatures. (XLSX 417 kb)
Genes (31): A1CF, ACSM5, ACTR8, ADI1, CELA2B, CHFR, DDA1, DNASE2B, DNM3, EXD2, FKBP10, GAPDHS, GLT8D1, HSPB6, IFT25, KLHL1, LRRC20, MBOAT7, MRPS15, PCTP, PNMA3, PRPF19, PVRIG, SLC17A2, SLC30A10, SLC35D1, TMPRSS5, TRAF3IP3, TREM1, UFSP2, ZNF614

Column: 13059_2017_1349_MOESM3_ESM.xlsx-xCell_signatures_txt-Unnamed_152
Caption: and innate immunity cells, hematopoietic progenitors, epithelial cells, and extracellular matrix cells (Additional file **3**)  The 489 cell type gene signatures. (XLSX 417 kb)
Genes (31): ABCA8, ACD, ALX4, ARHGAP24, C1orf35, CARS2, CHST12, CLSTN2, DCTPP1, EXOC1, FOXD3, GALNT8, HAAO, IL17RB, KCNK13, KIRREL1, MRPS18B, NDRG4, NGRN, NPFFR1, PCDHA5, PDZRN4, PIPOX, PPP4R2, QRSL1, RIN2, SFXN1, SLC38A1, SLC38A4, WBP11, ZNF430

Column: 13059_2017_1349_MOESM3_ESM.xlsx-xCell_signatures_txt-Unnamed_153
Caption: and innate immunity cells, hematopoietic progenitors, epithelial cells, and extracellular matrix cells (Additional file **3**)  The 489 cell type gene signatures. (XLSX 417 kb)
Genes (31): BHMT2, BLTP1, C5orf15, CALY, CD244, CDH19, CLUL1, CMPK1, DOK3, FYCO1, GPRC5C, HAO1, IMPACT, IRGC, KCNV2, LMBR1L, METTL5, NCR3, NPVF, OGDHL, PVRIG, RBM41, REEP1, RIPOR1, RSAD2, SPATA7, TMEM176A, UBD, XPNPEP3, XYLT1, ZSCAN16

Column: 13059_2017_1349_MOESM3_ESM.xlsx-xCell_signatures_txt-Unnamed_154
Caption: and innate immunity cells, hematopoietic progenitors, epithelial cells, and extracellular matrix cells (Additional file **3**)  The 489 cell type gene signatures. (XLSX 417 kb)
Genes (31): ACSM5, ADIPOR2, APOM, BBLN, CCR2, CSNK1G1, DIPK2B, DPEP3, GCC1, GLT8D1, GNMT, ICOS, LTB4R2, MIOS, NOP10, OLFML3, PANK2, PCDH17, PSORS1C2, RHOT1, RHOT2, RPGRIP1, SEMA4G, SLCO1B1, TAS2R14, TBC1D16, TRIB2, UBAP2, ZNF34, ZNF385D, ZNF668

Column: 13059_2017_1349_MOESM3_ESM.xlsx-xCell_signatures_txt-Unnamed_155
Caption: and innate immunity cells, hematopoietic progenitors, epithelial cells, and extracellular matrix cells (Additional file **3**)  The 489 cell type gene signatures. (XLSX 417 kb)
Genes (30): ANGEL2, ANGPTL3, ARMC7, ASB9, ATP8B4, CAMK1G, CEP76, CISD1, CORO7, CYP4F12, FBXO11, GBA3, GEMIN7, GLT8D2, GOLIM4, GPR135, HIF1AN, MIER2, NPLOC4, OSTM1, PDE11A, R3HCC1, SASH3, SDR39U1, SLC17A3, SLC38A4, STMN4, TMEM165, TRA2A, UGGT1

Column: 13059_2017_1349_MOESM3_ESM.xlsx-xCell_signatures_txt-Unnamed_156
Caption: and innate immunity cells, hematopoietic progenitors, epithelial cells, and extracellular matrix cells (Additional file **3**)  The 489 cell type gene signatures. (XLSX 417 kb)
Genes (30): ABCG5, AGMAT, ASPM, DENND1A, GPR63, GSDMD, IQGAP2, KCNMB4, KLHL9, METTL3, MMRN2, MRPS7, PDIA2, PRUNE2, RC3H2, RCN3, SLC12A8, SLC25A32, SLC41A3, SLC43A3, SLCO1B3, SPG11, SPSB3, SRPRB, TMEM176A, UBIAD1, WDR11, ZMYM1, ZNF446, ZNF484

Column: 13059_2017_1349_MOESM3_ESM.xlsx-xCell_signatures_txt-Unnamed_157
Caption: and innate immunity cells, hematopoietic progenitors, epithelial cells, and extracellular matrix cells (Additional file **3**)  The 489 cell type gene signatures. (XLSX 417 kb)
Genes (30): ALDH8A1, ALPK3, ATF7IP2, ATP6V0A4, COMMD8, CREB3L1, CYP3A43, FAM124B, FERMT2, GPR107, GPR132, INPP5E, MUS81, MYL7, MYO15A, NACA2, NPC1L1, NSFL1C, PCLO, PEX26, PHACTR1, SLC30A10, STMN4, SYNPO2L, THAP10, USP48, VANGL1, WDR41, YIPF4, ZNF276

Column: 13059_2017_1349_MOESM3_ESM.xlsx-xCell_signatures_txt-Unnamed_158
Caption: and innate immunity cells, hematopoietic progenitors, epithelial cells, and extracellular matrix cells (Additional file **3**)  The 489 cell type gene signatures. (XLSX 417 kb)
Genes (28): A1CF, AGGF1, APOM, ARPC5L, CDON, CHRDL1, CIAPIN1, DHX57, EDC3, HAMP, HOPX, IARS2, IFT46, KLHL26, LRRC19, MAGEF1, MIA2, NDUFAF4, OSBPL7, PANK2, RETN, SLC7A9, SYT13, TFDP3, TRPM8, UBQLN2, WDR82, ZNF749

Column: 13059_2017_1349_MOESM3_ESM.xlsx-xCell_signatures_txt-Unnamed_159
Caption: and innate immunity cells, hematopoietic progenitors, epithelial cells, and extracellular matrix cells (Additional file **3**)  The 489 cell type gene signatures. (XLSX 417 kb)
Genes (27): ACBD3, ANXA10, BMERB1, CEP55, DENND1A, ENOPH1, EXOC1, GALNT14, GLOD4, LYPD1, MIIP, MLXIPL, MRFAP1L1, MTDH, MYCT1, OLAH, PI15, PLSCR4, RUFY1, SCG3, SEC14L4, SLC38A1, SLC38A10, SPTBN5, TRIM9, UGT2A3, ZNF471

Column: 13059_2017_1349_MOESM3_ESM.xlsx-xCell_signatures_txt-Unnamed_160
Caption: and innate immunity cells, hematopoietic progenitors, epithelial cells, and extracellular matrix cells (Additional file **3**)  The 489 cell type gene signatures. (XLSX 417 kb)
Genes (26): ACTR8, AGMAT, ASXL2, ATF5, CCDC90B, DDX25, DNAJC22, DNAJC24, FCF1, GBA3, GFOD2, KLC2, LAP3, LIN28A, MS4A4A, NSUN3, PCTP, PIKFYVE, SERPINA10, SPATA7, SPSB3, SRPRB, TCEAL2, ULBP1, ZCCHC24, ZNF682

Column: 13059_2017_1349_MOESM3_ESM.xlsx-xCell_signatures_txt-Unnamed_161
Caption: and innate immunity cells, hematopoietic progenitors, epithelial cells, and extracellular matrix cells (Additional file **3**)  The 489 cell type gene signatures. (XLSX 417 kb)
Genes (26): ABCG5, ACTR10, AMOTL2, BICC1, C1orf216, COPS4, CUX2, DCXR, DPEP2, EDA2R, FN3K, GLT8D1, HIPK1, INHBE, MMP25, NME7, SFXN1, SHISA6, SLC45A2, SPATS2, TUBB1, UEVLD, URM1, ZBBX, ZNF276, ZNF428

Column: 13059_2017_1349_MOESM3_ESM.xlsx-xCell_signatures_txt-Unnamed_162
Caption: and innate immunity cells, hematopoietic progenitors, epithelial cells, and extracellular matrix cells (Additional file **3**)  The 489 cell type gene signatures. (XLSX 417 kb)
Genes (25): ALDH8A1, CCDC90B, DNAH7, EMID1, FRMD8, HJURP, HKDC1, IRGC, JMJD1C, LEF1, MOSPD3, MS4A6A, NCR3, PWWP2A, PYHIN1, QPRT, RERGL, RSL24D1, RUNDC3B, SLCO1C1, SPOCK3, TRAPPC9, UBE2Z, UPB1, YIPF2

Column: 13059_2017_1349_MOESM3_ESM.xlsx-xCell_signatures_txt-Unnamed_163
Caption: and innate immunity cells, hematopoietic progenitors, epithelial cells, and extracellular matrix cells (Additional file **3**)  The 489 cell type gene signatures. (XLSX 417 kb)
Genes (24): ASB8, BHMT2, CDC40, FCRL2, GPR85, HAO1, HERC5, IFT46, IL26, L2HGDH, LILRA5, MRPL17, MTG1, MTMR14, NCR3, OSBPL7, PAQR3, RAB11FIP1, SPPL2B, ST8SIA3, TIPRL, TNIP2, TRPM8, WDR13

Column: 13059_2017_1349_MOESM3_ESM.xlsx-xCell_signatures_txt-Unnamed_164
Caption: and innate immunity cells, hematopoietic progenitors, epithelial cells, and extracellular matrix cells (Additional file **3**)  The 489 cell type gene signatures. (XLSX 417 kb)
Genes (23): ACSM5, ATG3, CCR2, CENPN, COL18A1, DDX4, EIF3L, ELOVL1, FTSJ3, MRFAP1L1, MYRIP, OGFOD2, OPA3, OTUD7B, PIGP, PKNOX2, PLA1A, PRX, PTCRA, STIMATE, TSGA10, UGT2A3, ZNF675

Column: 13059_2017_1349_MOESM3_ESM.xlsx-xCell_signatures_txt-Unnamed_165
Caption: and innate immunity cells, hematopoietic progenitors, epithelial cells, and extracellular matrix cells (Additional file **3**)  The 489 cell type gene signatures. (XLSX 417 kb)
Genes (22): ACBD3, AGMAT, AHNAK, CCR2, DNAJC24, EDA2R, GPRC5B, LBH, LMAN1L, LRRC3, MAGEL2, PBK, PCOLCE2, PID1, RWDD1, SAMD14, SPATS2, TET3, TMX1, TRPV2, USP12, ZNF471

Column: 13059_2017_1349_MOESM3_ESM.xlsx-xCell_signatures_txt-Unnamed_166
Caption: and innate immunity cells, hematopoietic progenitors, epithelial cells, and extracellular matrix cells (Additional file **3**)  The 489 cell type gene signatures. (XLSX 417 kb)
Genes (20): ALG9, C21orf91, CCDC90B, CRISPLD2, DNAJC28, EFHD1, GNG13, GNMT, KCTD13, KLHL7, MRPL40, NRIP2, RIC8A, RIPOR1, SLC38A4, SLCO5A1, TRMT112, TSEN34, ZDHHC24, ZNF428

Column: 13059_2017_1349_MOESM3_ESM.xlsx-xCell_signatures_txt-Unnamed_167
Caption: and innate immunity cells, hematopoietic progenitors, epithelial cells, and extracellular matrix cells (Additional file **3**)  The 489 cell type gene signatures. (XLSX 417 kb)
Genes (20): ACSM5, ANGPTL3, BCL11A, CMPK1, COG7, CREB3L1, CSPP1, GUF1, INHBE, KANK3, MBOAT7, MUL1, NETO2, PLEKHA5, PYHIN1, SLC47A1, SPATS2, SPC25, ZFAND3, ZNF493

Column: 13059_2017_1349_MOESM3_ESM.xlsx-xCell_signatures_txt-Unnamed_168
Caption: and innate immunity cells, hematopoietic progenitors, epithelial cells, and extracellular matrix cells (Additional file **3**)  The 489 cell type gene signatures. (XLSX 417 kb)
Genes (17): CARS2, CDHR1, DIPK2B, ETAA1, HIVEP3, MED25, PDPR, PGCKA1, PKNOX2, RUNDC3B, SLCO1B3, SPATA6, TIMM50, TM6SF1, UBA5, ZFTA, ZNF549

Column: 13059_2017_1349_MOESM3_ESM.xlsx-xCell_signatures_txt-Unnamed_169
Caption: and innate immunity cells, hematopoietic progenitors, epithelial cells, and extracellular matrix cells (Additional file **3**)  The 489 cell type gene signatures. (XLSX 417 kb)
Genes (16): ATP6V0E2, DOK3, EGLN1, FXYD7, GATAD2A, GEMIN7, GIMAP6, HJURP, IKZF4, NEUROG2, SLC25A28, SLC35C1, TBC1D16, TMEM176B, XPNPEP3, YIPF2

Column: 13059_2017_1349_MOESM3_ESM.xlsx-xCell_signatures_txt-Unnamed_170
Caption: and innate immunity cells, hematopoietic progenitors, epithelial cells, and extracellular matrix cells (Additional file **3**)  The 489 cell type gene signatures. (XLSX 417 kb)
Genes (16): ACBD3, ADPGK, CADM4, CCNP, CUEDC2, DNAH3, GSDMD, IL20RA, MMP25, MRPL20, NUCKS1, PANK2, SLC30A10, SNX10, XAF1, ZNF428

Column: 13059_2017_1349_MOESM3_ESM.xlsx-xCell_signatures_txt-Unnamed_171
Caption: and innate immunity cells, hematopoietic progenitors, epithelial cells, and extracellular matrix cells (Additional file **3**)  The 489 cell type gene signatures. (XLSX 417 kb)
Genes (15): A1CF, ACD, BNC2, DDA1, FBXO11, FHIP2B, IL17RB, IL26, MAGT1, MMRN2, MPIG6B, RAB40A, RETREG1, SMU1, TTC23

Column: 13059_2017_1349_MOESM3_ESM.xlsx-xCell_signatures_txt-Unnamed_172
Caption: and innate immunity cells, hematopoietic progenitors, epithelial cells, and extracellular matrix cells (Additional file **3**)  The 489 cell type gene signatures. (XLSX 417 kb)
Genes (14): CEACAM21, DCLRE1B, DOT1L, FAM124B, FAM76A, IMP3, LRRN3, PVRIG, RAB20, SAMD9, SERPINA10, SPG11, TEX12, TSEN34

Column: 13059_2017_1349_MOESM3_ESM.xlsx-xCell_signatures_txt-Unnamed_173
Caption: and innate immunity cells, hematopoietic progenitors, epithelial cells, and extracellular matrix cells (Additional file **3**)  The 489 cell type gene signatures. (XLSX 417 kb)
Genes (15): ATXN7L1, C11orf16, EDC3, FTO, HSD17B11, LILRA5, LIN7C, LRRC49, MRPS11, MTDH, OGDHL, RPP25, TASL, ZFTA, ZNF668

Column: 13059_2017_1349_MOESM3_ESM.xlsx-xCell_signatures_txt-Unnamed_174
Caption: and innate immunity cells, hematopoietic progenitors, epithelial cells, and extracellular matrix cells (Additional file **3**)  The 489 cell type gene signatures. (XLSX 417 kb)
Genes (14): ANKRD34C, ATP8B4, CDV3, CYP4F11, DHX57, HAO2, HERC6, MEPE, MYCT1, SLC38A10, SUSD4, TMEM41B, TSLIG2, YIPF2

Column: 13059_2017_1349_MOESM3_ESM.xlsx-xCell_signatures_txt-Unnamed_175
Caption: and innate immunity cells, hematopoietic progenitors, epithelial cells, and extracellular matrix cells (Additional file **3**)  The 489 cell type gene signatures. (XLSX 417 kb)
Genes (13): CDKN2AIP, CISD1, FTO, GREM2, MOCOS, PIPOX, SIX5, SLC17A6, SLC25A32, SLC38A10, SPAG16, URM1, ZNF426

Column: 13059_2017_1349_MOESM3_ESM.xlsx-xCell_signatures_txt-Unnamed_176
Caption: and innate immunity cells, hematopoietic progenitors, epithelial cells, and extracellular matrix cells (Additional file **3**)  The 489 cell type gene signatures. (XLSX 417 kb)
Genes (13): ALDH8A1, AMBRA1, BEX1, CASS4, FRMD8, HAO1, PALB2, PODNL1, R3HCC1, SPAG16, UBXN2B, VANGL1, WIPI1

Column: 13059_2017_1349_MOESM3_ESM.xlsx-xCell_signatures_txt-Unnamed_177
Caption: and innate immunity cells, hematopoietic progenitors, epithelial cells, and extracellular matrix cells (Additional file **3**)  The 489 cell type gene signatures. (XLSX 417 kb)
Genes (12): CD177, CYP4F12, FTSJ3, HDAC11, HIPK1, MIA3, OSGEP, PRMT8, RETREG1, SLC61A1, TBC1D17, TMEM140

Column: 13059_2017_1349_MOESM3_ESM.xlsx-xCell_signatures_txt-Unnamed_178
Caption: and innate immunity cells, hematopoietic progenitors, epithelial cells, and extracellular matrix cells (Additional file **3**)  The 489 cell type gene signatures. (XLSX 417 kb)
Genes (13): ACSM5, CCDC102B, COLEC11, DNAJC12, INTS8, MCOLN3, MTDH, MYOZ1, RNF208, TCEAL4, TOR1AIP2, YTHDF3, ZNF668

Column: 13059_2017_1349_MOESM3_ESM.xlsx-xCell_signatures_txt-Unnamed_179
Caption: and innate immunity cells, hematopoietic progenitors, epithelial cells, and extracellular matrix cells (Additional file **3**)  The 489 cell type gene signatures. (XLSX 417 kb)
Genes (12): ACTR8, ADM2, ANKS1B, DDX60, GRTP1, HPSE2, KBTBD4, LILRA5, METTL8, SAMD14, SLC35E1, SLC38A4

Column: 13059_2017_1349_MOESM3_ESM.xlsx-xCell_signatures_txt-Unnamed_180
Caption: and innate immunity cells, hematopoietic progenitors, epithelial cells, and extracellular matrix cells (Additional file **3**)  The 489 cell type gene signatures. (XLSX 417 kb)
Genes (11): AGMAT, C10orf88, CCR2, DOCK10, EXOC2, NEUROD6, PLXDC1, SENP5, SFXN1, SLC47A1, SVEP1

Column: 13059_2017_1349_MOESM3_ESM.xlsx-xCell_signatures_txt-Unnamed_181
Caption: and innate immunity cells, hematopoietic progenitors, epithelial cells, and extracellular matrix cells (Additional file **3**)  The 489 cell type gene signatures. (XLSX 417 kb)
Genes (11): ATF7IP2, BIN3, ELSPBP1, MYO19, NCR3, NETO2, PCID2, TMEM176A, TTYH1, UBXN6, ZDHHC24

Column: 13059_2017_1349_MOESM3_ESM.xlsx-xCell_signatures_txt-Unnamed_182
Caption: and innate immunity cells, hematopoietic progenitors, epithelial cells, and extracellular matrix cells (Additional file **3**)  The 489 cell type gene signatures. (XLSX 417 kb)
Genes (11): COL18A1, CYSLTR2, DYNLRB1, KANK3, NPVF, RUFY1, SLC12A5, SLC30A10, TIPRL, TM2D1, ZC3H15

Column: 13059_2017_1349_MOESM3_ESM.xlsx-xCell_signatures_txt-Unnamed_183
Caption: and innate immunity cells, hematopoietic progenitors, epithelial cells, and extracellular matrix cells (Additional file **3**)  The 489 cell type gene signatures. (XLSX 417 kb)
Genes (11): APOM, CFHR5, FBRS, INTS5, KLHL1, SEMA6A, STIMATE, TIPRL, TM2D1, TSSK1B, UNC45A

Column: 13059_2017_1349_MOESM3_ESM.xlsx-xCell_signatures_txt-Unnamed_184
Caption: and innate immunity cells, hematopoietic progenitors, epithelial cells, and extracellular matrix cells (Additional file **3**)  The 489 cell type gene signatures. (XLSX 417 kb)
Genes (10): AVPI1, CCR2, COG7, GBA3, IL17RC, INHBE, KRTAP1-1, MRPS15, NDRG4, NKRF

Column: 13059_2017_1349_MOESM3_ESM.xlsx-xCell_signatures_txt-Unnamed_185
Caption: and innate immunity cells, hematopoietic progenitors, epithelial cells, and extracellular matrix cells (Additional file **3**)  The 489 cell type gene signatures. (XLSX 417 kb)
Genes (9): BCAN, MIA2, PBLD, PCNP, REEP1, TBC1D16, TEX261, TM2D1, TRIM48

Column: 13059_2017_1349_MOESM3_ESM.xlsx-xCell_signatures_txt-Unnamed_186
Caption: and innate immunity cells, hematopoietic progenitors, epithelial cells, and extracellular matrix cells (Additional file **3**)  The 489 cell type gene signatures. (XLSX 417 kb)
Genes (9): ABCG5, ACTR8, ADM2, FAM184A, HSPB6, LRRC15, RTP4, SEC14L4, THAP11

Column: 13059_2017_1349_MOESM3_ESM.xlsx-xCell_signatures_txt-Unnamed_187
Caption: and innate immunity cells, hematopoietic progenitors, epithelial cells, and extracellular matrix cells (Additional file **3**)  The 489 cell type gene signatures. (XLSX 417 kb)
Genes (7): ALDH8A1, IFIH1, PRRC1, SLC38A10, TRPM3, ZDHHC6, ZNF385D
